Paper: PMC9428557
Source: Rummagene, which extracts columns of genes from supplementary tables. Genes are given as human symbols even where the study used another organism, and not in the table's order.

Column: Table3.XLS-methysites-UCSC_RefGene_Name
Caption: Click here for additional data file
Genes (6): ADCY8 TMEM132D SORCS3 MDGA2 UNC5D POU4F2

Column: Table2.XLS-subtype1-Unnamed_0; Table2.XLS-subtype2-Unnamed_0; Table2.XLS-subtype3-Unnamed_0
Caption: Click here for additional data file
Genes (328): LZTR1 NRARP DEPDC5 PORCN CRB2 MET WNT16 FZD7 ERBB2 MXD4 MYC CBLC DAB2IP INSR TGFBR1 EP300 MOB1B TAOK2 DEPTOR PDGFRA ADAM10 CNTN6 TAOK1 CDKN2A THBS2 SHC2 CCND2 CDKN1A FNTA LRP5 ITCH WNT9A TEAD2 HEY2 WNT5B NFE2L2 SMAD4 DNER SAP30 MOB1A HEY1 PIK3CA WNT6 NOTCH3 CDKN1B MDM4 SFRP1 RPS6KB1 ARAF RAC1 LLGL2 PIK3CB FZD9 RASGRP4 IRS2 DLK1 RSPO1 CDK2 WNT2 DLL3 KIT JAK2 ACVR1B HDAC1 NDP MAML2 HDAC2 PIK3R1 MAML3 TLE1 CREBBP MDM2 WWC1 CHD8 SFRP4 CTNNB1 MAPK1 ERBB4 CDKN2B HEYL EIF4EBP1 PDK1 WIF1 FZD5 DCHS1 TLE3 CDK6 TCF7 ERF CDKN2C RNF43 RASGRP3 LRP6 INSRR FZD2 DTX4 MRAS CNTN1 SFRP5 NTRK2 WWTR1 FGFR3 TCF7L1 APC DKK3 HES5 CDK4 SCRIB EGFR LIMD1 HIPK2 TSC1 MFAP2 PLXNB1 PSENEN RASAL1 RHEB PIK3R3 WNT5A CTBP1 RASAL2 SPRED1 YAP1 MAX RIT1 MLXIPL RASGRF2 SPRED3 NUMB MNT MXD3 JAG2 RCE1 RPS6KA3 CIRSR GRB2 CCND1 NCSTN DKK1 AXIN2 MXI1 RB1 FLT3 FRAT2 NRAS LATS1 SPRED2 GSK3B MFNG NOTCH1 SMAD2 IGF1R BRAF RET PEBP1 DKK2 WNT10A NF1 NUMBL WNT9B RAPGEF1 STK4 WNT3A STK3 LLGL1 MTOR PSEN1 WNT10B SNW1 CRB3 FGFR4 DTX3L PIN1 SHC4 RAF1 KAT2B WNT7B AJUBA PIK3R2 ARRDC1 RBX1 FZD4 TSC2 HES2 WTIP SHC3 FAT3 CBL HES1 DLL4 LATS2 DVL1 NPRL3 FNTB DVL3 PPP1CA RASA2 DKK4 KSR2 MAP2K2 RPTOR FAT1 ARHGAP35 E2F3 SPEN EGFL7 FGFR1 NCOR2 MAPK3 AKT1S1 TLE2 DTX1 TEAD3 MGA PTEN SOST SAV1 FRAT1 INPP4B NPRL2 FBXW7 CBLB TAOK3 DCHS2 WNT4 CUL1 PTPN14 SHOC2 FZD10 ATM FGFR2 RAPGEF2 FZD1 PDGFRB DLL1 ACVR2A ROS1 ABL1 TGFBR2 KEAP1 PTPN11 MAP2K1 CTBP2 CHD4 NF2 SKP1 RASGRP2 LGR4 SOS2 RASGRP1 CHEK2 FAT2 NTRK1 ALK FZD3 MLXIP TLE4 HRAS WNT11 APH1A WNT8B RBPJ LGR5 DTX3 MAML1 AXIN1 CSNK1E TP53 HES4 MFAP5 MXD1 TEAD4 SMAD3 CSNK1D SHC1 RASA3 RFNG AKT1 KSR1 JAG1 FHL1 HMCN1 STK11 KDM5A MLST8 CUL3 MYCL ERRFI1 ICMT FZD6 RPS6 RASGRF1 MLX NOTCH2 RASA1 DTX2 AKT2 CCND3 LFNG SOS1 IRS1 KRAS FAT4 PPP2R1A DVL2 AMER1 LEF1 TEAD1 PSEN2 CRB1 FZD8 TCF7L2 E2F1 CCNE1 RICTOR NOTCH4 ZNRF3 MAPKAP1 PEA15 MYCN APH1B SFRP2 NCOR1 WNT7A AKT3 NTRK3 ERBB3 ADAM17

Column: Table2.XLS-subtype4-Unnamed_0
Caption: Click here for additional data file
Genes (327): SFRP2 NPRL3 MFAP5 FZD4 SMAD4 WIF1 DLL3 NDP TGFBR2 PSENEN HEYL TGFBR1 PIN1 RBX1 WNT4 SPRED2 CNTN1 STK4 APC TLE1 PLXNB1 MLXIPL NOTCH3 FZD7 RFNG GSK3B MAP2K2 PDGFRB HRAS NTRK3 RASGRP4 MET MAP2K1 STK3 APH1A TSC1 RASAL2 PPP2R1A RPS6KA3 SKP1 FGFR3 PTPN11 MYCL HDAC1 WNT6 CDKN1B NF2 DCHS1 CBL MLXIP HMCN1 HIPK2 PIK3R2 CCND2 KIT RET INSRR NOTCH1 ERBB2 DAB2IP RASGRF1 ITCH TLE4 SHC1 MFAP2 INPP4B RASA1 WNT3A ROS1 CRB1 SAV1 TP53 DVL1 CDKN1A PIK3R3 FRAT2 AKT1 ERRFI1 PIK3R1 MXD3 SPRED1 RPTOR TSC2 MFNG SHOC2 CCNE1 CRB2 MAPKAP1 YAP1 MDM4 LZTR1 DLL1 FZD9 NCOR1 LGR5 NOTCH2 MAPK1 PSEN1 DCHS2 FZD1 CTBP1 CSNK1D DTX4 WNT10A CDKN2A LATS1 CUL3 RASGRP1 RASA3 MLST8 JAG1 CBLC MGA DKK1 IGF1R KEAP1 E2F1 ACVR2A DKK2 MLX DTX2 CCND1 MYCN ADAM10 AKT2 TCF7L2 WNT9B SHC2 RPS6KB1 FBXW7 LLGL1 SHC4 CSNK1E LFNG DLK1 FNTA IRS2 TEAD2 RASGRP3 TLE2 NF1 CDK6 NCSTN SNW1 WNT2 FAT2 NTRK2 HDAC2 RASGRP2 MYC AJUBA FGFR4 DKK4 PTEN INSR FZD8 FZD6 DTX3 RICTOR MTOR FGFR1 MRAS NUMB APH1B DNER PTPN14 DKK3 ZNRF3 PIK3CB KSR1 NRARP TLE3 TAOK3 RAPGEF1 SHC3 MDM2 TCF7 NFE2L2 SFRP1 NTRK1 EGFL7 HEY2 THBS2 RASAL1 HES2 AXIN2 WWC1 MAML3 CHD8 FAT3 CTBP2 WWTR1 MAML2 RPS6 RIT1 RBPJ CRB3 PPP1CA MAPK3 MOB1A RNF43 WNT11 WNT7B ERF E2F3 RASGRF2 WNT10B NPRL2 CNTN6 LRP6 MOB1B WNT16 CDKN2C MNT JAK2 DTX1 CHEK2 SPEN DVL2 KRAS SOS1 LRP5 MAML1 LEF1 RSPO1 MXD4 KSR2 TEAD3 PDK1 HES5 FZD10 CDK2 WNT7A LGR4 HES1 FNTB NRAS PDGFRA ARAF AMER1 PIK3CA RAC1 ABL1 PEBP1 PEA15 EP300 CUL1 BRAF TEAD4 CCND3 RAPGEF2 RASA2 KAT2B PORCN WNT8B ARHGAP35 SPRED3 JAG2 SFRP4 RAF1 FAT1 HEY1 FGFR2 SAP30 RCE1 EIF4EBP1 FRAT1 NOTCH4 WNT5A FZD5 DEPTOR EGFR CHD4 LATS2 ALK MAX NUMBL ERBB3 CDK4 TCF7L1 RB1 AXIN1 FHL1 FZD3 TAOK1 ACVR1B AKT1S1 IRS1 DVL3 CBLB ARRDC1 ADAM17 TAOK2 SMAD3 STK11 LIMD1 HES4 TEAD1 SMAD2 CDKN2B GRB2 FZD2 DLL4 MXI1 WTIP SOS2 WNT5B SFRP5 SCRIB LLGL2 FLT3 PSEN2 CREBBP CTNNB1 KDM5A CIRSR DEPDC5 FAT4 RHEB MXD1 ERBB4 ATM AKT3 ICMT WNT9A NCOR2 DTX3L
